Paper: PMC12847427
Gene lists read by software from the paper's tables and supplementary files (Rummagene). Names were converted to human gene symbols, whatever the organism studied; row order is not kept.

Column: Table1.xlsx-diffGeneExp-id; Table1.xlsx-feature_svm-FeatureName
Genes (757): SELP, TRIM29, VEGFA, SRRM4, TREM2, CYGB, H3C3, SEMA4B, NKD1, SDS, UTP14A, CDCP1, CDCA5, CD1E, KLHL4, OMD, SGCG, PI16, LXN, RBM24, PALMD, CDT1, HMGA1, P4HA3, APCDD1L, CDKN3, TRIM36, ST14, ARHGEF19, SOD2, FRAS1, DSTN, SDSL, BLM, LPL, CYTL1, TLCD1, RAB3C, IER5L, SLC1A2, FGF9, ARL11, KIF2C, SNAI2, ZNF366, SKA1, SDF2L1, H1-5, LRRN4CL, TLR2, CX3CR1, SBNO2, PYCR1, ASB2, DNER, F8, NRN1, RALGPS1, DEPDC1, ITGA2, RUNDC3B, FABP3, TEK, TPM1, ASPA, SOX15, LIPG, CD79B, WDR62, NOP16, MYO16, TRIM46, MAMDC2, SERPINA3, MYOCD, CDC7, ABCD2, CLEC1A, OGN, E2F2, RRM2, SEMA6A, FRMD7, ADRA2A, SORCS1, BUB1B, ALDH1B1, NEBL, CD300LG, OLFML2A, JAM2, CCNF, ECSCR, REM1, SFRP4, HIVEP3, LRRC25, SYN1, ERBB3, ARHGEF15, PTGS2, COCH, MPZL2, METTL1, PDE8B, MPP7, CXCL1, ROR2, SERPINF1, GUCY1A2, PEBP4, GPM6A, SCN3B, NRXN1, RECQL4, PCP4, PYHIN1, MT1X, ATP1A2, MUC1, CCNE2, NMNAT2, PLA2G2A, HRH1, KRT222, LGI4, ALOX15B, MT1G, ACTN2, FXYD6, XYLT1, EIF4EBP1, SGCD, CCNE1, SH2B2, CRIM1, CKB, EXO1, LAMC2, APOB, IL1RAP, PECAM1, CACNA1G, MMP14, FILIP1L, ENTPD7, CNTN3, LRATD2, AQP9, APLN, TTN, CDH5, COL4A3, GDF5, NEXN, UBASH3B, MARCO, EZH2, IL1RN, SLN, CNN1, FAM162B, FCER1A, GDF15, SLC5A4, CHRDL1, RBP5, B3GALT2, CA9, TIE1, SASH3, CSRNP3, CRISPLD1, CASQ2, SCNN1B, PARD6G, ADRA1A, ADD2, NPR3, CEBPD, RASL10B, POLQ, KIF26A, GPD1L, SHANK3, RCAN2, KSR1, P2RY12, LIF, DYNLT5, VWC2, IL33R, NXPH3, LMNB1, HK3, GPIHBP1, SMPX, ADAMTS3, EPHA3, MPPED2, RAMP2, CD82, ANXA3, GFRA1, STXBP2, ST6GALNAC2, ACTG2, LDB2, ITGA6, PTX3, PGF, SHMT2, ADAMTS14, PKNOX2, RAMP3, SHE, MYCT1, MT1M, PTGDS, RPP40, TRIM9, SLC2A4, GIMAP1, CD300LF, SHISAL1, FCGR1A, EBF3, WSCD2, UHRF1, SYT15, PROM1, CLEC3A, TGFBI, IGFBPL1, TRPM6, FNDC1, SFRP1, FOSL1, DHRS13, C6, PPP1R9A, FOXM1, MPZ, RORB, IER3, CARD10, DIO3, ERRFI1, COBL, CD163, CBLN2, PTPRB, PI15, RGS6, HLF, PTTG1, DES, FPR1, FGF10, ESM1, ANKRD29, THBD, THBS4, MYBL2, APOD, CACNA2D3, SAMD5, CRABP1, TUBB3, GPC3, RAET1E, USP25, CCNB2, SLC43A2, PRLR, TSPAN8, SRPK3, BMP6, TSPAN11, PALLD, TIMELESS, FLVCR2, MTTP, IL36R, PCDH7, TDRD10, NR5A2, SLC2A6, FHL1, KANK4, PGM5, FEN1, PER3, RELN, ARHGAP22, CYYR1, ADCY1, SOCS3, SLC22A4, CXCL14, PTGFR, NTRK2, PDE9A, LILRA6, FANCC, MMP1, RELB, PRR7, RTN4RL1, ADAM8, RSPH9, MT1F, CLEC14A, JAG2, ID4, LHX6, PBK, CNTNAP3, NPTXR, LRRN2, UPP1, GIMAP8, POR, MGAT3, DOC2B, KLHL23, KCNN4, TNC, EMCN, ITPKC, CD69, NETO2, MTUS2, KRT16, SIGLEC10, TINAGL1, GADD45B, CCL7, MEOX1, PLEKHA6, MOCOS, DCN, SYNC, PAFAH1B3, GADL1, GRIA2, TEF, MYRIP, OPRK1, SIGLEC9, ABCA6, ADH4, SLC16A10, NPY2R, TRIL, ADM, PPP1R1A, SEMA3G, RSPO3, CPAMD8, AGTRAP, HSPB3, PPP1R14C, TPO, CHEK2, ST6GAL2, VEPH1, COL28A1, MELK, SERPINA1, SUCNR1, TSPAN2, ASPHD2, IQCH, LRRN1, GRIP2, FAM107A, PIP5K1B, AURKB, ITGB4, NLGN3, CBLN1, HMGA2, SPC24, GRIA1, PYGL, ZWINT, HMCN1, PLN, CREB5, PLD5, CH25H, S100A9, KCNB2, ADCYAP1R1, TK1, SLC26A4, ARVCF, CIDEA, STX1A, NPAS4, CXCL5, MAFB, EDN2, TMEM119, PLIN2, VANGL2, SPP1, CHAF1B, ADHFE1, THRB, PCDH17, ZBTB42, PTGS1, PNCK, AURKA, PGR, DGKG, IL6, SLC25A22, S100A8, ITGAX, SOST, ARMC6, PDZK1IP1, SLC24A4, VWF, ADAM33, THSD4, AVPR1A, TMEM158, EFHD1, SLC11A1, ECEL1, RAB9B, DDIT4, SLC2A5, LSAMP, ELL2, PIGW, RXRG, CCL21, MN1, CNTFR, P2RY6, TGM2, FNDC4, PPP2R2B, TYRP1, CP, TACC2, PPIF, EGFL7, TM4SF1, KIF4A, IKBKE, SPNS2, CHST1, OLR1, CCDC85A, MMP19, SLC20A1, GEM, CPNE6, CPNE4, CYP4F12, SEMA3D, PKHD1L1, LRP8, STAB2, MEOX2, VIT, MMP12, PLCB4, ARHGEF4, CLIC5, MRGPRF, LCN10, HSPA12B, KIF20A, CDH8, RYR2, TLL1, TROAP, OSCAR, KLF17, LPCAT3, IGFBP3, SCN4B, SH3GL3, E2F7, NKD2, PKD2, SLC7A5, ADAM22, IGF1, BIRC5, SLC38A5, ISL1, WNT11, ABCA1, S100A3, SPHKAP, CIDEC, HJURP, STEAP1, CYP1B1, BMP2, ACTC1, FBXL22, CA12, FPR2, RAD51AP1, PCSK1, AGTR1, LDB3, OCA2, CMYA5, SPOCD1, FNDC5, PCBP3, SRL, MDH1B, UBASH3A, TIMP3, SPRED3, SLC1A7, PKIB, USHBP1, ZNF521, GINS3, HAS2, GLRX, DCHS2, HMOX1, CCL20, FABP4, TGFB2, LGI1, UNC13C, GCKR, L1CAM, POLE2, PCDH19, SPAG4, TMEM132A, CNTN4, TPH1, PLVAP, FHAD1, FKBP11, SCARA5, RASD2, NEGR1, DACT2, ATP1B2, ADRA1B, EME1, NOSTRIN, SERTAD4, COXFA4L2, COL6A6, CLEC5A, TPX2, TLE6, ITGA5, DIPK1B, CCDC81, RGS7BP, MMRN1, GRIN2A, SOX18, RERGL, LILRA5, SCN7A, SEC14L2, AK5, NPY1R, MMP11, ANPEP, TMEM88, C7, CD96, CFD, NSUN7, TSHZ2, TF, ICA1, NXPH4, ZNF385B, FGF12, GATM, SOX4, CCL2, ADRA1D, H3C11, KCNN3, MT1E, PAMR1, HSPA6, MYOC, MAPK4, FAM133A, CCDC42, TNFRSF10D, AFF3, SLA, CD24, RYR3, ANGPTL4, GYG2, NEK6, RASIP1, GREM2, GINS4, GPLD1, GALNT6, ZNF215, H2BC17, CYTIP, REEP1, NDP, CHODL, CLSTN2, HK2, PM20D1, ST6GALNAC1, ELOVL6, PHYHIP, NNMT, MYC, ATP12A, ABCC3, CA4, NCAPG, NAMPT, C3, PLEK2, KCNAB1, SOX10, B9D2, PODXL, PEX5L, ANGPTL7, MCM10, CD300C, NPW, FREM1, LGI2, FAM20C, PRIMA1, NAALAD2, F2RL1, TMEM47, ULBP1, CXXC4, C1QTNF7, PLAUR, CLCF1, DNAH14, PMP2, RARRES1, CSF3R, CASQ1, DAPL1, NOS3, MT2A, MYO1G, CD40LG, LMO3, RAB38, RARA, ZMAT1, INSC, TSPAN7, EPHB1, CBFA2T3, PODN, MYO5C, ATP6V1C2, MYH10, GSTM5, PPP1R16B, HGF, GPC2, CDC50B, GPD1, TAMALIN, DNASE1L3, IL31RA, KIF14, NT5DC3, ABCG2, GSG1L, BACH2, PCDH11X, ARL9, CORO6, PHLDA2, PLEKHN1, APOO, SIX4, GTSE1, EBF2, MCTP1, PLCB1, CKM, SEMA3A, MMP10, FUT1, ESPL1, MASP1, SLCO2A1, THRSP, SLC17A9, DENND2A, BDNF, XG, ADIPOQ, IRAG1, PHLDA1, CENPA, ADORA2B, BTC, PLP1, COL9A2, GZMK, RGS16, SERPINE1, TIMP1, MMP28, NOVA2, SPHK1, NRIP2, ADCY4, STK38L, MFAP2, PTGES, AZGP1, CD34, TREM1, RNASE2, EPHA7, ALDH1A1, PTPN5, MYOM1, ITM2A, GRIK3, CNTN1, ATXN7L2, BUB1, CFI, SHC4, P2RY14, SLC39A14, SLITRK3, TAL1

Column: Table1.xlsx-LASSO-CNTFR
Genes (21): CA4, ISL1, SBNO2, PTPN5, DNAH14, SCNN1B, CASQ1, PHLDA1, H3C11, CHST1, NSUN7, PCDH11X, RBP5, DDIT4, ITGAX, NPW, UTP14A, CNTN3, ZMAT1, SIX4, FNDC4

Column: Table1.xlsx-RF-HMOX1
Genes (20): NNMT, LGI2, ANGPTL4, ITPKC, PLIN2, NTRK2, PHLDA1, GEM, NEK6, FAM20C, CD82, SIX4, MYC, CDC7, TUBB3, REEP1, SHMT2, SLC20A1, SCNN1B, PCDH11X

Column: Table1.xlsx-SVM-RFE-HIST1H3I
Genes (29): CD40LG, NSUN7, RAB38, CASQ1, KSR1, MCM10, MMP11, DENND2A, RASD2, CLEC3A, UTP14A, SIX4, ADRA1D, CKM, TUBB3, SCNN1B, GREM2, PTPN5, GPM6A, CNTFR, CPNE6, PCDH11X, ISL1, CNTN3, ICA1, SOCS3, ESM1, RBP5, CACNA1G

Column: Table1.xlsx-cibersort1-Gene_symbol
Genes (518): CLEC10A, BCL2A1, KIR2DS4, IL17A, CDA, KIR3DL2, ADGRG3, HOXA1, GRAP2, SLC2A6, TOP6BL, ACHE, GPR19, ELANE, ZBP1, ASGR2, CD7, PTGDR, PPFIBP1, ARHGAP22, IL4, SLCO5A1, HK3, ABCB9, PCDHA5, DCSTAMP, P2RX5, CEACAM8, CRYBB1, MROH7, FAM124B, LEF1, CD1A, CD80, DHX58, TSHR, KIR2DL1, NPIPB15, TBX21, P2RX1, PADI4, ANGPT4, IRAG2, PRF1, SLC7A10, CTSG, SH2D1A, CD69, EPB41, IGSF6, FRMD4A, SPAG4, CHST15, TRAT1, GGT5, FPR1, CD79B, MAST1, RCAN3, P2RY13, TCF7, LCK, CXCR1, CXCL11, KIR2DL4, CD5, TNFRSF11A, CHI3L2, LILRA3, PDK1, SMPDL3B, CD72, FPR2, LY9, UGT2B17, IL12B, PRR5L, DGKA, CD68, FCN1, CMKLR2, IL18R1, NMBR, GPR183, MSC, CD79A, S100A12, FCRL2, IL1B, UGT1A8, VILL, RAB27B, IFI44L, FAM174B, SPIB, CCL8, SCN9A, GPR65, RADX, FES, IRF8, CD86, AMPD1, RALGPS2, HRH1, RASA3, TMEM156, ICA1, BLK, VPREB3, TMEM255A, PPBP, TCL1A, CD22, TNFRSF4, PIK3IP1, PDCD1LG2, IFNA10, CD3G, MS4A3, BPI, SIT1, CCR5, RASGRP2, CST7, OSM, UPK3A, GALR1, DEPDC5, IL7R, CD6, KLRK1, CCR7, PLA2G7, EGR2, IL26, TLR8, RSAD2, TRPM6, FBXL8, SELL, CRTAM, DHRS11, NIPSNAP3B, LTC4S, NOX3, FCGR2B, CMA1, FASLG, ZNF135, SKA1, CCND2, MACF1, CD244, MAP3K13, CEACAM3, ZNF324, CSF3R, FLVCR2, CD38, HNMT, SLAMF8, ZBTB10, CCL1, LTB, APOL3, GZMB, TEC, PNOC, IL5, FOSB, TRAF4, IL21, NCR3, PTPRG, ZNF222, FCER1A, CLEC7A, APOBEC3G, PRG2, TEP1, SSX1, SP140, LAG3, BARX2, PMCH, CD33, ITK, DPP4, FRK, UBASH3A, LAMP3, CHST7, CCL7, CDHR1, GZMH, AIF1, TGM5, CCL5, EAF2, RASGRP3, TRIB2, ZFP36L2, CA8, DSC1, ADGRE2, PTPRCAP, MXD1, FLT3LG, CD8A, BACH2, IDO1, REPS2, KCNA3, DUSP2, CCR3, MAP4K2, PLEKHG3, HIC1, RRP9, RPL10L, APOL6, ADAM28, IL33R, HCK, CCL18, FCER2, PAQR5, ZBTB32, KCNG2, ADGRE3, HAL, REN, STAP1, TYR, CD40, HPSE, CLIC2, GASK1B, DENND5B, CCL4, AZU1, SEC31B, GZMA, PASK, WNT7A, GZMM, LILRB2, CD180, CD1D, GAL3ST4, PDE6C, WNT5B, RIPOR2, GNG7, SEPTIN8, TLR2, LAT, MS4A1, CXCR6, MARCO, ARRB1, NTN3, IL2RB, TPSAB1, S1PR5, CCL17, CR2, MAN1A1, NPL, BCL7A, GZMK, TTC38, BHLHE41, ADRB2, IL4R, GPC4, BMP2K, TNFSF14, MAP9, CCR2, COLQ, ADAMDEC1, MZB1, CLEC4A, CD1C, PGGHG, SOCS1, FCGR3B, LST1, SLC12A1, MANEA, MYB, APOBEC3A, P2RY10, SIK1, CTLA4, ST6GALNAC4, HPGDS, SIRPG, MMP9, VNN1, SAMSN1, MBL2, CD1E, TNFRSF17, TREM2, CCL19, BANK1, P2RY2, ZAP70, PAX7, ALOX15, PTGIR, LY86, TNFRSF10C, ACAP1, CD247, EPHA1, RYR1, AIM2, C3AR1, CCL13, LTA, PVRIG, IL2RA, DEFA4, CCR6, ICOS, GIPR, TNFRSF13B, ADGRE1, ETS1, SLC12A8, CLC, PLEKHF1, CAMP, CDC25A, KIRREL1, TNFAIP6, CCDC102B, PBXIP1, SIGLEC1, NR4A3, CSF1, CD27, SPOCK2, SEPTIN5, RASSF4, MMP25, CRISP3, BFSP1, CD160, TREM1, RUBCNL, ALOX5, MS4A2, ST8SIA1, CD300A, BCL11B, H2AC8, EPN2, FZD3, DACH1, ZNF442, PGLYRP1, FCMR, PTGER2, ZNF165, GYPE, BTNL8, CDH12, CXCL13, CXCR5, MEFV, CD1B, NTRK1, C1orf54, KLRD1, TRPM4, SERGEF, PLA1A, HHEX, ZNF286A, SMPD3, NKG7, RGS1, BST1, VNN2, ANKRD55, GPR25, HSPA6, CFP, IL3, PKD2L2, SLAMF1, FPR3, CCL14, IL12RB2, CCL20, GSTT1, PSG2, CD3D, ATP8B4, GNLY, SKAP1, HDC, C5AR2, CXCL5, STXBP6, MS4A6A, FZD2, CDK6, RNASE2, COL8A2, KLRB1, IL9, MNDA, CYP27B1, HLA-DOB, KYNU, P2RY14, ADAMTS3, HTR2B, NOD2, ETV3, CHI3L1, BIRC3, NPAS1, RNASE6, RGS13, MGAM, CD2, TNIP3, BEND5, TLR7, NCF2, CD70, LIME1, CCL23, CD40LG, FOXP3, ORC1, TREML2, SLC15A3, NLRP3, IFNG, CD8B, AQP9, IL1A, NME8, RRP12, ACP5, HLA-DQA1, PLCH2, CYP27A1, KLRC4, TXK, HESX1, CASP5, CPA3, CREB5, NFE2, CXCL3, BRSK2, BRAF, CD28, CD3E, KLRF1, CD209, ASGR1, CCL22, LILRA2, FRMD8, EBI3, C5AR1, IL5RA, NCOR2, CD37, MAK, CEMP1, IL18RAP, GPR171, NAALADL1, CLEC2D, PDCD1, CD4, CTSW, ST3GAL6, GFI1, INKA2, QPCT, EFNA5, CCR10, MMP12, MICAL3, DAPK2, KLRC3, LILRA4, MEP1A, MAP4K1, STEAP4, CXCL10, CXCL9, RENBP, CD19, DPEP2, ABCB4, KLRG1, MAGEA11, CSF2, CD96, FFAR2, IL7, LAIR2, GPR18, CXCR2, LHCGR
